Gene lists read by software from the paper's tables and supplementary files (Rummagene). Names were converted to human gene symbols, whatever the organism studied; row order is not kept.

Genes (206): ABL1, AGT, AKT1, AKT2, AKT3, ANXA1, ARAF, ATM, ATR, AURKA, AURKB, BCR, BLK, BRAF, BRSK2, BUB1, CAMK2A, CAMK2B, CAMK2D, CAMK2G, CAMK4, CAMKK2, CCNA2, CCNB1, CCNE2, CDC7, CDK1, CDK12, CDK13, CDK14, CDK16, CDK17, CDK18, CDK2, CDK20, CDK3, CDK4, CDK5, CDK6, CDK7, CDK8, CDK9, CDKL5, CHEK1, CHEK2, CHUK, CLK2, CSK, CSNK1A1, CSNK1D, CSNK1E, CSNK2A1, CSNK2A2, DAPK1, DIPK2A, DUOX1, DYRK1A, DYRK2, DYRK4, EGF, EGFR, EIF2AK2, EPHA2, F2, FGF2, FGFR1, FGR, FYN, GCG, GH1, GRK5, GSK3A, GSK3B, HCK, HGF, HIPK2, HRAS, IGF1, IKBKB, IKBKE, INS, INSR, JAK2, KSR1, LATS1, LCK, LEP, LPA, LYN, MAP2K1, MAP2K2, MAP3K14, MAP3K7, MAP3K8, MAPK1, MAPK10, MAPK11, MAPK12, MAPK13, MAPK14, MAPK15, MAPK3, MAPK6, MAPK7, MAPK8, MAPK9, MAPKAPK2, MAPKAPK5, MARK2, MARK3, MELK, MET, MTOR, NEK3, NEK9, NLK, NUAK1, PAK1, PAK2, PAK4, PAK6, PBK, PDK1, PDPK1, PIM1, PIM2, PIM3, PIN1, PINK1, PKD1, PKN1, PLK1, PLK3, PMAIP1, PPM1A, PPM1D, PPP1CA, PPP1CB, PPP1CC, PPP2CA, PPP2CB, PPP3CB, PPP3R1, PRKAA1, PRKAA2, PRKACA, PRKACB, PRKACG, PRKCA, PRKCB, PRKCD, PRKCE, PRKCG, PRKCH, PRKCI, PRKCQ, PRKCZ, PRKD1, PRKDC, PRKG1, PRKX, PTEN, PTK2, PTK2B, PTK6, PTPN2, PTPRG, RAC1, RAF1, RHOA, RIPK2, ROCK1, RPS6, RPS6KA1, RPS6KA2, RPS6KA3, RPS6KA4, RPS6KA5, RPS6KB1, RPS6KB2, RSKR, SCYL2, SGK1, SGK2, SGK3, SIK1, SRC, SRPK2, STK11, STK17A, STK3, STK38, STK4, STK40, TBK1, TFRC, TGFB1, TNF, TP53, TRIB3, TRPM7, TTK, UHMK1, ULK1, WEE1, YES1
Column: CTM2-13-e1179-s007.xlsx-data_table-Kinase
Caption: To infer the kinase activity response per cell line (Table **S6**)  Supporting Information  Click here for additional data file

Genes (50): ANXA2, ARHGEF11, ARMC10, ASPSCR1, BAD, BAHD1, BCLAF1, CFL1, CLINT1, CNOT12, EEA1, EEF2, EIF5, FIP1L1, GPAT3, HMGA1, HNRNPH1, HNRNPM, JPT2, LASP1, LMTK2, MAP4, MAP7D1, MTDH, NUFIP2, PCYT1A, PER2, PGRMC2, PHRF1, PRP4K, PTMA, RANBP1, RANBP2, RBMX, RPRD2, SAFB2, SCAMP2, SCRIB, SF3B1, SLC12A2, SNX27, SRRM2, SRSF6, STIM1, STMN1, SUGP1, TLE3, UGDH, ZC3H13, ZDHHC5
Column: CTM2-13-e1179.nxml--Gene_name
Caption: Based on the heterogeneity of the metformin response among the **1**  P‐sites identified as the common metformin signature. Selected P‐sites with absolute MetScore ≥ 10. The fold change column indicates the averaged regulation direction and extent for each P‐site following 24‐h metformin treatment across 12 CRC cells. Reg. site ‘+’ indicates the site had a described regulatory function in the PhosphoSitePlus databasePGRMC2ARMC10ASPSCR1BCLAF1GPAT3PRPF4BSRRM2STIM1ANXA2ARHGEF11BADCFL1CLINT1EEA1EEF2EIF5FIP1L1HMGA1HNRNPH1HNRNPMMAP4MAP7D1NUFIP2PCYT1APHRF1PTMARANBP1RANBP2SAFB2SCAMP2SCRIBSLC12A2SNX27SRSF6SUGP1TNKS1BP1UGDHZC3H13BAHD1JPT2LASP1LMTK2MTDHRBMXRPRD2SF3B1STMN1TLE3PER2ZDHHC5

Genes (86): ACADVL, AP2A1, AP2A2, AP2M1, AP2S1, AP3S1, AP3S2, ARPC2, ARPC4, ATL2, ATP5F1A, BSG, CAPZA1, CAPZA2, CAPZB, CCT3, CCT4, CCT5, CCT6A, CCT7, CCT8, ECE1, GNA13, GNAI2, GNAQ, GNAS, GNB1, GOSR2, HSPA8, IQGAP1, MMP14, MON1B, MTHFD1, MYADM, NCSTN, PCBP1, PIP4K2B, PLS3, PSMA1, PSMA4, PSMA5, PSMB10, PSMB4, PSMB6, PSMC2, PSMC6, PSMD2, PTPRA, RAB18, RAB6A, RAB7A, RALB, RPS27A, SCAMP3, SLC16A1, SLC29A1, SLC38A2, SLC3A2, SLC6A6, SND1, SNX1, SNX2, SNX5, STUB1, STX4, STX7, STX8, TFRC, TGM3, TMEM43, TMEM63A, TOM1, TRAP1, VAMP2, VAMP3, VAPA, VAT1, VCP, VPS16, VPS18, VPS33A, VPS35, VPS39, VPS41, VPS4A, VTI1B
Column: CTM2-13-e1179-s004.xlsx-total_proteome_n_87-Unnamed_1
Caption: in Ma et al. (n = 87, hereafter, ‘Ma list’; see Methods and Table **S4**)  Supporting Information  Click here for additional data file

Genes (35): AP2A1, ATP5F1A, BSG, CAPZA1, CAPZA2, CCT3, CCT6A, CCT8, HSPA8, IQGAP1, MON1A, MON1B, PCBP1, PSMA4, PSMA5, PSMB10, PSMC6, PSMD2, RAB6A, RAB7A, RPS27A, SCAMP3, SLC16A1, SLC3A2, SLC6A6, SND1, SNX2, STUB1, STX4, STX7, TMEM63A, TOM1, VAPA, VAT1, VCP
Column: CTM2-13-e1179-s004.xlsx-phosphoproteome_n_114-Unnamed_3
Caption: in Ma et al. (n = 87, hereafter, ‘Ma list’; see Methods and Table **S4**)  Supporting Information  Click here for additional data file

Paper: PMC9925373
